Paper: PMC10838276
Gene lists read by software from the paper's tables and supplementary files (Rummagene). Names were converted to human gene symbols, whatever the organism studied; row order is not kept.

Column: 41598_2024_Article_52981.nxml-Table_2-Gene
Genes (8): TP53AIP1, MRPL13, ALDH2, ACSL1, ME3, MTHFD2, BCL2A1, SLC1A1
